Gene lists read by software from the paper's tables and supplementary files (Rummagene). Names were converted to human gene symbols, whatever the organism studied; row order is not kept.

Genes (599): MKI67, FUS, HNRNPF, SLC25A6, KANK2, RPS3, MYH10, CCT6A, GAPDH, RPL15, C3, TXN, AGR2, ALDOA, U2AF1, RBM15, SLX4IP, FLNA, DOCK7, SRPK2, SEC13, NSMCE4A, DDX51, RPL27A, RPL29, TOE1, C8orf33, SNRPE, SLX4, SNRPD3, RPL10A, MRPS27, RBM39, HSP90AB1, U2SURP, S100A9, CPSF3, LARP1, COL22A1, VIM, NOP56, HCFC1, RRP15, LARP7, HNRNPLL, CCDC137, PABPC1, RFC4, SLTM, ATP5F1B, HNRNPA2B1, ABR, HSP90B1, PABPN1, PES1, BTN1A1, RNPS1, RPP38, HNRNPH1, GTF2H4, TAF15, SNW1, LOXHD1, GTF3C5, RBM7, RPL23A, MYL6, NOP2, RPS2, EPB41L4B, CCT8, SURF6, F10, G3BP2, EWSR1, HNRNPUL2, SRSF3, IMMT, SEMG1, RPS24, RFC5, CPSF6, KIN, DAP3, RBM10, RPS13, HSPA9, CRNKL1, PELP1, ADAR, DDX24, BCLAF1, DDX5, PPP2R3C, RPL30, CPSF1, PKD1, PPP1CB, KRT2, MAT2A, ZNF768, BAG4, RPS11, FAM193B, DMAP1, EIF4E, NPM3, DCAF7, KRT6B, MYH14, RBM17, RPL36, RPS16, WTAP, SEMG2, NKRF, HSP90AA1, LSM12, RFC1, CKAP5, SRRM2, ZCCHC3, RTCB, TASOR2, KPNA1, RRP1B, PLK1, MYH9, CORO1C, CHMP4B, PAIP1, IK, ARPC2, PRPF19, CPNE4, VDAC1, PCMT1, DDX6, AXIN1, RPL13A, RBMX, GRWD1, DAPK3, DSC1, DDX1, PPP1CC, GNL3, PDCD2L, EZHIP, ILF2, TRIM28, PHGDH, GPATCH4, HMMR, UBXN1, RPL17, EXOSC6, MRPS26, HNRNPU, WDR6, MYBBP1A, POP1, SCAF4, POLDIP3, LRCH2, CCT2, RPS6, RPL4, RPS23, PRKAR2A, TCP1, ZC3HAV1, MCM3, ATXN2, SF3B2, CHERP, CCT7, RBM6, TAGLN, LUC7L3, DDX54, AXIN2, PRC1, ZFC3H1, DDX28, CAPRIN1, UPF1, CIZ1, CALML5, CDK13, ATP5F1A, SRP72, MBNL1, YWHAQ, CDC73, DHX9, TBL3, PTGES3, CPSF2, KNSTRN, MRPS30, RPL8, KIF2A, RBM28, MRPS23, PABPC4, HNRNPA3, BRIX1, XRCC5, CCT3, DDX41, H4C1, LTV1, EIF2S2, USP10, GTPBP2, RUVBL1, AZGP1, MRPS25, MRPS22, SNRNP70, TRIM21, MAP7D3, KHSRP, ATP5PO, FLNB, MAP4, RNMT, MACROH2A1, HNRNPDL, KIF14, TRA2B, MRPS2, TBC1D4, ZFR, UTS2, G3BP1, LYZ, GRSF1, IGF2BP1, DUSP23, GTF3C3, PRMT1, AIFM1, SFPQ, EIF4G1, SRSF5, SLC25A11, DDX55, BUB3, UTP18, GFUS, MTPAP, RPL27, UGGT2, TJP2, LSG1, MYO1C, HNRNPL, NCBP1, NONO, EXOSC3, ISYNA1, RPL13, EXOSC7, ILF3, RPS14, RPS19, NSUN2, SCAF8, ATP5F1C, PUF60, RPLP2, THOC1, MARK3, LDHB, DDX27, CNN1, HSPA14, UBR5, STRBP, PUM1, DNAJC13, RPL22, SF3B3, RUVBL2, IRS4, RPL10, YWHAE, TSR1, PFN1, HSPA5, FARP2, CAPN2, GSK3A, IVD, RPL24, CCDC174, RPL35, MCMBP, DDX21, BYSL, THOC2, PTCD3, CCT4, DDX47, CTTN, TARDBP, MAST3, RACK1, NSF, RPS29, RPL23, RIOX2, FABP5, BAG2, SRSF9, NUFIP2, XRCC6, MRPS34, RPS25, KIF2C, RPL34, RPL7A, MVP, PRSS3, RPL14, HBA1, DDX31, HNRNPM, RRP1, YTHDF2, STAU1, ERCC4, FH, CYP51A1, SLC25A3, RPL21, PPIL4, MCM5, KPNA2, TCF25, FBL, MRPS11, SNX9, PA2G4, EXOSC10, SLC25A13, EIF4B, CDC5L, NBR1, EIF4A3, RSL1D1, DYNC2I2, SNRPA, NUDT21, SF3B1, DDX50, CPSF7, CEP43, KHDRBS1, SLBP, SNRNP200, SMU1, SF3B4, RCC2, DDX17, RPL3, HAO1, RBM25, IGF2BP3, RPL35A, EXOSC9, KRT1, TAF6L, FLNC, SMARCE1, LPL, TUFM, SRBD1, PWP2, PRDX5, LUC7L2, MEPCE, STRAP, RPS3A, GNL3L, RPP30, SLAIN2, FMR1, SRPK1, THOC3, FXR2, EDC4, TSLIG3A, EXOSC2, LRRC59, RPS18, CHTF18, TMED9, GTPBP4, DKC1, TRIM27, CSDE1, PTBP3, LSM14B, ZNF326, RPL28, MOV10, EIF6, S100A6, DHX30, ZCCHC8, PSMA6, TASOR, CTNND1, MRPS28, KRR1, CLASP2, STAU2, RPL18A, EMD, NOL4, THRAP3, KEAP1, KIF23, PGAM5, ZNF207, PIGR, PKM, HNRNPUL1, FIP1L1, LARP4B, THOC5, SRP68, TERF2, SLC25A5, PCBP2, DSG1, TDRD3, NUCLEOLIN, HNRNPK, WDR77, RPL6, MATR3, CMAS, SERBP1, THOC6, RBM22, PPHLN1, RPS8, RPL38, NOP53, RPS20, ZC3H11A, NOP58, PSMD13, GSKIP, RPLP1, IMPDH2, FUBP3, CSE1L, UPF3B, SF3A1, EIF3M, RASAL1, XRN2, RPS15A, CDC37, MTREX, S100A8, ABCF1, YTHDF3, RPN1, SF1, KIFC1, LRRC10B, PRPF4, TGFBI, LYAR, DDX18, SPARCL1, DDX56, RTRAF, KANK1, TP53, SPATS2L, PTBP1, CCNK, HNRNPH3, PPFIA1, COPA, KIAA0825, SART1, SRSF7, PRMT5, HSPD1, RPL11, EBNA1BP2, POLRMT, FASN, BUD13, MRPS15, TMPO, SNRPD2, EFTUD2, RPL19, SRP14, FOXRED1, FARSA, SUGP2, EEF2, PRDX1, PARP1, TRA2A, ERAL1, CTPS1, YBX3, DHX15, FXR1, PAF1, NOL6, YTHDC2, CSTA, ABCA10, HNRNPH2, ERH, FAM120A, SRSF1, SRSF6, ATXN2L, PPFIBP1, PPP2R1A, KHDRBS3, RBM14, PCBP1, ASCC1, KRT18, LGALS4, MRPS7, CTNNB1, SPOUT1, RPL7, PLEC, LRRC47, CDSN, HNRNPC, ABCF2, SAP30BP, NAP1L1, RPSA, HSPA8, CASP14, CBX4, RFC2, MAGOHB, YBX1, TUBB, RPL12, GTPBP1, JUP, IGHMBP2, TKT, CASC3, DDX52, MCM7, U2AF2, RPL18, DYNC2I1, MRPS14, DNAJA3, HNRNPD, DSP, FAR1, RPS9, UBAP2L, SEC16A, RPS5, PHB1, TTLL11, RALY, SEC61A1, RPS12, SYNCRIP, HNRNPA1, TGM3, MRPL11, LARP4, BLMH, NPM1, EIF3F, ELAVL1, IQGAP1, HSPE1, DHX33, DCD, PHF8, HNRNPR, PPP1CA
Column: mmc6.xlsx-2_Identified_proteins_GSK3α-Gene_names
Caption: Supplemental Table S6

Genes (894): TRA2B, ERAL1, FARP2, DKC1, GTPBP2, SART1, SF3B6, RFC1, RPS23, HNRNPDL, GNL2, VIM, FOXRED1, CTTN, FAM193B, DDX54, VDAC2, YBX3, KNSTRN, DDX56, CUTC, IRS4, FAR1, DNAJA1, DDX6, BLM, RBM6, RSL1D1, HNRNPA0, CCDC8, DDX41, FKBP8, NPM1, SRRM2, GRWD1, NOP16, MAP7D2, DOCK7, MRPS11, MFAP1, CEP170B, KHDRBS1, WDR77, PLRG1, SFPQ, SRSF9, PRRC2C, DHX33, NUCLEOLIN, EIF3L, MAPK1, PARP1, SUGP2, SLC25A5, ZBTB21, MKRN2, DHX8, CHD1, YTHDC1, PRPF19, MAST3, KIF2A, UBA1, CLASP2, EXD2, JUP, LARP4, NOP53, NUMA1, RAPGEF1, THRAP3, EIF4B, DDX23, KPNA3, LACTB, LENG8, RPL17, DSCC1, DDX52, TRIM4, PTBP1, ZCCHC8, IQSEC1, CLASP1, ARG1, SRSF4, RPS2, MRPS14, SNW1, ZNF207, ZC3H7A, SRP9, MRPS27, RPLP2, SPAG5, LSM14B, SMG6, EME1, HNRNPL, LRCH2, IGF2BP3, CHERP, KIN, RNF138, KIF1C, GIGYF2, MEPCE, HNRNPA3, SMC3, MYH14, OBSL1, HNRNPH3, RPL24, MYL6, HSPD1, NSA2, SNRPD3, GTF3C1, MTREX, PCBP2, NOC3L, CCDC9, RACK1, WTAP, DDX49, ATP5F1A, CKAP4, SF3A3, C8orf33, CCT2, NUP50, RUVBL1, CLUH, RPS6, LBR, CAPRIN1, ALYREF, DAZAP1, PPP1CB, TAF15, CLNS1A, KTN1, CSTA, MRPS7, STRBP, HOXA5, CAPZA1, HNRNPF, RNPS1, MCM7, ERCC1, LTV1, GTF3C4, MRPS26, PHF3, MCM3, ATXN2L, ADNP, THOC6, U2AF1, TRIM28, MRPS6, RBM10, TARBP2, EXOSC9, SERBP1, PWP1, RUVBL2, ADGRF5, DDX17, ZNF326, LRRC47, CEBPZ, DDX24, MYO1D, MRPS33, DNAJC7, SPOUT1, MRPS5, PCBP1, THOC5, BMS1, CDK13, RECQL4, YWHAG, SRSF7, SLC25A13, POLR1C, PABPN1, RPS24, NUFIP2, KRT9, WDR36, HNRNPUL2, GTPBP1, FAM120C, YBX1, TOP3B, DROSHA, GLE1, RAI14, NSMCE4A, POLR2A, EIF4G3, TRIM25, MTCL2, PIH1D1, G3BP1, PRICKLE2, KRR1, ASCC1, MYO6, PHF8, SRSF3, RPL30, CEP350, MAP4, HBS1L, PRC1, TBK1, TMPO, TFG, PDCD2L, FBXO11, DHX57, ABCF1, HNRNPLL, CSNK1A1, MAP7D1, AXIN1, MCM6, RBM14, GSK3B, HSPA9, SLAIN2, TPM4, PWP2, DYNC2I2, PNN, TARDBP, EXOSC6, DDX20, CTPS1, RPL3, PPIL4, RPL10, ZC3H13, APC, ALKBH5, DDX50, GTF3C3, ARHGAP19, EXOSC4, TRAP1, ANAPC10, RPL6, MAP7, LRRC10B, UQCRC2, IMMT, SEC16A, RFC3, RFC4, SRSF1, NOP56, GOLGA2, YWHAZ, HERC5, RPL37A, GRSF1, EIF3E, RBM7, SLBP, ZNF318, PGAM5, UBAP2L, RPL13A, CEP43, FTSJ3, TRIP4, SACK1H, RPS16, TRMT1L, JAKMIP1, RPL35A, NKRF, YWHAE, MCMBP, NOL6, FAM120A, PPM1B, KHDRBS3, DDX28, GNL3L, PES1, SNRPF, STRAP, GPRASP2, ATAD3B, MCRIP2, ZFC3H1, RRP15, SLC25A1, CTNND1, EXOSC3, ERCC4, TRIM26, DGCR8, WDR33, CPAP, LSM12, PPHLN1, KEAP1, LINGO2, CPSF6, GEMIN2, USP7, CPSF3, UPF2, ZNF638, TJP2, DHX36, RSBN1L, TJP1, XRN2, STAU1, TSR1, LYAR, RPS17, ZNF768, SRSF5, CALML5, TMA16, CDSN, GAR1, EDC4, ABT1, PRRC2B, TFIP11, EIF2AK2, RPS19, NSMCE2, XRCC6, PPP1R12A, POLRMT, FXR1, AFDN, NEK1, CAPRIN2, RPS15, RBM22, PPIL2, GTF3C2, RPL23A, SNRNP40, ECT2, KIF23, MRPS2, HSP90AA1, SAFB, MRPS22, RPS13, IGF2BP1, WDR82, RPL7, SMC6, MARK3, NOB1, ANKS1B, HCFC1, SF3B3, POLR2B, ZC3H11A, G3BP2, ATP5F1B, DNM3, UTP18, TUFM, NAP1L1, MRPS35, HSPA5, SARS2, DDB1, THOC3, FNBP4, SRBD1, NCBP2, EIF3A, RPL34, FARSA, XRCC5, SRP68, CFAP221, ZC3HAV1, SKP1, TDRD3, PDCD11, OTUD4, FLII, FAM81A, TSLIG3B, CAPZB, POP1, RBM4B, WDR5, PHAX, THOC2, EIF3B, USP10, MEX3A, HSPA6, CCNK, TOMM20, SURF6, CTNNB1, IBTK, PRDX1, EIF4E, MCM5, TXLNA, RAN, EFTUD2, HSP90AB1, AIFM1, ELOB, LARP4B, LSG1, DNAJA2, SNRPE, MRPS31, HNRNPH1, SMU1, DNAJB6, RALY, RPS11, MYH9, GTPBP4, RCC2, ILF2, KIF7, SF3B5, BCAS2, BUB3, SNRPA1, PPP1CC, ZC3H18, NOP58, SNRPD2, CPSF7, RPL14, MPG, RBM8A, DRG1, VIRMA, NFX1, PKD1, SF3B1, SYNCRIP, MPRIP, RPL7A, PABPC4, SHROOM3, FBLL1, RPS25, SLC25A11, RPL10A, TMOD3, RPL38, RPS20, MAGED1, PPFIBP1, RPSA, SRPK2, PPIL1, SNX9, AKAP8, EEF1D, FYTTD1, CLK2, DAP3, ASCC2, TASOR, FMR1, YLPM1, MRPL3, GSKIP, KRT1, PUF60, SNRNP70, SPOP, HNRNPD, MKI67, RPS3A, DPM1, ASPH, AQR, ZNF512, FAM168B, RPL22L1, TSLIG3A, SRSF10, CHLSN, DHX37, PRKAR1A, MCRIP1, YTHDF2, NTPCR, KRI1, DHX9, CSDE1, ZNF598, RBM4, RPS5, SMC2, DYNC2I1, CSNK1E, EEF1G, SSBP1, DYNLT1, UTP15, DSP, YWHAB, RPS29, KIFC1, KIF5B, DDX18, PTCD3, THOC1, STUB1, XRN1, LRCH1, PNO1, RPL18A, RPLP1, RPS15A, RIOX2, DDX1, PRPF3, STAU2, TUT7, HS2ST1, RRP1B, KHSRP, NOA1, AKAP8L, RPL13, GAPDH, YTHDC2, PPFIA1, SRP72, HNRNPR, EXOSC7, SPATS2, FBL, EIF4A3, DDX10, BCLAF1, DDX21, U2SURP, PAWR, CKB, RPS8, WDR6, EED, TCP1, CRYBG3, MYH10, KPNB1, CKAP5, RPL36A, RPS21, ATAD3A, RPL15, CPSF1, RPS28, ENO1, DSC1, NUDT21, EIF2S1, RPL8, EWSR1, SMN1, DHX30, RBBP6, PPAN, SNRPD1, DDX31, KIF14, ATXN2, MRPS21, NONO, C1orf35, RPS12, IGF2BP2, LSM14A, CCT4, KPNA1, FAM184B, CCDC59, C3, HSPA8, PRPF6, RPL36, RBM25, ZFR, PRRC2A, MRPS28, MEX3B, RPS9, RPS14, ZBED11, MOV10, LUC7L2, PHGDH, PPP2R1A, DNAJC13, TWNK, HNRNPM, SCAF4, LRCH3, PARD3, LGALS7, CRNKL1, ACTL6A, H4C1, CMAS, RPL35, MYBBP1A, UTP14A, DCD, CPSF2, RPL4, HNRNPUL1, TNRC6A, SLTM, YTHDF3, ZC3H14, FRAT1, NVL, SCAF8, POLDIP3, LRPPRC, MYO1B, PKN3, SRSF12, TRIM21, AMFR, SCAF11, KANK1, RPL5, TPM3, GTF3C5, FUBP3, SCAF1, CDC5L, EIF3G, ATP5F1C, MRPS18B, ZNF629, PFAS, CEP170, MRPS23, POLR2E, ESF1, S100A10, WDR3, RFC2, R3HDM4, GNL3, MRPS9, RPS27, BAG4, PPP1CA, ZCCHC3, LDHB, UBR5, RPN1, RPL12, FRAT2, MARK2, GPATCH4, HNRNPK, SRRT, SF3B2, PRPF8, MRPS25, LUC7L, EPB41L3, RNMT, PKP4, FUS, SLAIN1, RPL29, EIF3I, UBAP2, ARPC4, TOP3A, ACIN1, CFAP410, EMD, NUP42, TCF25, DSG1, TBL3, EEF2, RPS3, PLK1, SNRNP200, FIP1L1, EIF3F, DOK6, RPL27, NOC4L, S100A8, NAT10, PRMT1, ISYNA1, KANK2, MRPL11, MYO1C, CMSS1, DUSP11, DBR1, UPF3B, C1QA, AGO2, RPL19, NCBP1, RRP1, TOPBP1, PKP2, MRPS34, DDX47, MRPS16, ZC3H4, MTHFD2, GPATCH11, SCML1, MCM10, SPTY2D1, CSRP2, RPL23, TPI1, SF3B4, LARP1, GEMIN4, EBNA1BP2, KPNA2, NSMCE3, DDX5, TRA2A, EIF6, CCT8, SLX4IP, HNRNPA2B1, SETD4, RRP12, SLC25A10, BYSL, AKAP11, MATR3, DYNLT2B, ADAR, HMMR, RBM3, SART3, SPATS2L, KIF2C, RTRAF, EIF2S2, MRPS15, HNRNPH2, RAMAC, NOM1, EXOSC10, SEC13, CLTC, ERH, NCBP3, AURKB, WDR76, CDC37, SRPK1, LSM3, CS, EIF3D, PRPF4, ABCF2, CLINT1, TUBB, TRIM11, RBM39, YTHDF1, CPNE4, ZSCAN2, CHTF18, SLC25A3, SF1, CHTOP, PRDX4, TBC1D4, RPL18, MRPS17, MSI2, RPS18, RACGAP1, PRSS3, BAG2, RPL11, RRBP1, ZNF24, IK, TOE1, RPL21, ELAVL1, TASOR2, SLC16A1, SLX4, SAFB2, CHMP4B, HNRNPU, HNRNPAB, COPA, U2AF2, DDX55, PRMT5, WDR11, OGT, RPL32, PHRF1, FAM168A, LYZ, GLYR1, HNRNPA1, SF3A1, MIB1, RBM28, NOP2, THOC7, SNRPA, CIZ1, AMOT, RFC5, SNU13, UPF1, DDX51, DHX15, MTDH, SSB, SLU7, MAP7D3, SACK1D, HEATR3, ILF3, RBM5, CPSF4, NSUN2, PURA, TENT2, TP53, BRIX1, BUD13, NACA, CTNNA2, UTS2, CASC3, LARP7, DBN1, PRDX2, RPL27A, PUM1, RBM15, LUC7L3, SMC1A, RBM17, PPP2R3C, MTPAP, TNRC6B, NDUFA10, CHEK1, AFG2A, SRSF6, SERPINB12, YWHAQ, FXR2, CCAR2, PCMT1, DNAJA3, RPL28, COIL, SERINC3, SMC5, RTCB, EIF4G1
Column: mmc6.xlsx-3_Identified_proteins_GSK3β-Gene_names
Caption: Supplemental Table S6

Genes (36): RPL7A, TBC1D4, SRRM2, U2SURP, FUBP3, PRPF19, PPFIA1, SART1, TRA2A, RCC2, HSPA5, RPL18, BCLAF1, KEAP1, KPNA2, HNRNPH1, TUBB, MAP7D3, UBR5, SRSF7, TMPO, LUC7L2, NOP58, C3, RPL4, TUFM, HSPA8, SURF6, PTCD3, MRPS22, STAU1, SLC25A5, THRAP3, KANK2, SMU1, DDX41
Column: mmc6.xlsx-4_Binders_of_GSK3α_and_GSK3β-Unnamed_2
Caption: Supplemental Table S6

Genes (101): PPFIBP1, PRMT1, IK, HMMR, HSPA8, YWHAE, YLPM1, MARK3, DYNC2I2, AXIN1, RPL7A, SRRM2, MRPS31, MRPS9, ERCC1, RPL37A, RPL18, MRPS7, MTCL2, MRPS23, MRPS25, RPL10A, SMU1, LRCH2, WDR6, SRPK2, TUBB, YTHDC2, HSP90AA1, CTNNB1, PHF8, RRP1B, KANK1, CKAP5, RPL29, MRPS34, CEP43, KIF2A, TRA2B, CEP350, MRPS35, IRS4, PTCD3, PPP2R3C, TBC1D4, DHX37, KANK2, U2AF1, HSP90AB1, DOCK7, PRKAR1A, NOP53, MRPS5, MCM10, PPFIA1, RACK1, CCNK, CLASP1, RPL4, JAKMIP1, SRSF7, CSNK1E, MAP7D3, MRPS26, SRSF9, CHTF18, SLX4, MRPS18B, PRC1, RPL32, SPAG5, RFC5, CLASP2, UTP14A, CCAR2, MKI67, SRPK1, SRSF3, DYNC2I1, CEP170, MRPS22, MRPS28, ATAD3A, DDX52, SRSF10, SLX4IP, DHX57, PLK1, CDK13, DDX41, MRPS2, ZNF598, EPB41L3, TUFM, MRPS27, ERCC4, PPAN, RPL8, UBR5, DAP3, ZC3HAV1
Column: mmc6.xlsx-4_Binders_of_GSK3α_and_GSK3β-Unnamed_8
Caption: Supplemental Table S6

Genes (23): C3, KPNA2, TRA2A, HNRNPH1, STAU1, BCLAF1, TMPO, U2SURP, NOP58, KEAP1, TUBB4B, RCC2, LUC7L2, SURF6, PRPF19, HSPA5, ATAD3B, THRAP3, UBA52, ACTG1, SART1, SLC25A5, FUBP3
Column: mmc6.xlsx-5_Fig_6E-Gene_names
Caption: Supplemental Table S6

Genes (959): ADAR, MRPL49, CAPN1, WDR18, MRPL33, RNF220, ELOA, UTP25, RPL5, RCC2, EIF4A3, ACIN1, MTHFD1, SNU13, ACTR3, RPP30, FUBP1, NOL9, KRT6B, EIF3G, DARS1, ANKZF1, CAPZA2, RPL37A, ZNF668, MRPS5, PUM3, MRPS31, CAPZA1, NOL11, YWHAB, LARP7, PIK3C2A, HNRNPD, TSR1, MAT2A, USP7, PLBD2, PLIN3, CBX3, PA2G4, ERI1, PPP1CA, DHX9, THOC5, MRPL28, CANX, TNFAIP2, RRP8, HSP90AA1, PRMT1, RACK1, MRPL22, PSMD2, ALYREF, EGFL7, DHX30, TSLIG3A, ATP5MK, SURF6, ALDH18A1, RPL4, CCDC137, TFB1M, WDR6, HSPD1, WDR55, DDX41, RCL1, KRT18, KPNA4, MYO5A, GSTP1, PAK1IP1, WDR36, RPS27, ALDOC, HIGD1A, BTRC, DHX57, POLRMT, MRPS9, IMPDH2, AKAP8, RPS24, GRK2, VDAC1, FBXL6, TSLIG2, SNRPD2, RUNX3, RPL24, MPHOSPH10, TUBB4A, TARBP2, ACTG1, LDHA, SRP14, MRPS14, MRPS2, DDX17, ZC3H8, GYS1, PDCD11, AP3B1, RPA3, CCT4, PGAM5, RAN, SSRP1, C8orf33, ZKSCAN8, FABP5, SART3, MRPS7, PKM, MRM3, RPL35, VRK3, HNRNPL, CCT2, YY1, CSDE1, PDIA3, MAPK1, TECR, KHDRBS1, SPATS2, PRMT5, MDH2, PSMA5, LRPPRC, SETD1A, POP7, TKT, ZBTB17, RIPOR1, CLIC1, RBM22, NOL10, HSPB1, MCM3, PINX1, RBMX, SFN, UHRF1, DDB1, YTHDC1, RPL28, CAPNS1, BCAS2, SLIRP, FAM168A, CNP, RPA2, RPA1, FBL, HNRNPDL, OLA1, NAT10, EBNA1BP2, DLST, UTP18, PALLD, RPL27A, ZBTB10, NXF1, PABPN1, S100A8, MAP4, RRM1, MRPL20, SIRT7, ATP2A2, GTPBP1, DDX27, LSM12, IWS1, PARS2, SLC25A1, FTSJ3, RBM7, RPS3, YWHAE, MRPS18C, DDX5, MRPL43, ZNF326, RPL10A, FAM120A, TOP1, DDX6, NLE1, COPS3, RPS14, GRAMD4, NACA, CS, MRPL9, MRPL12, EXOSC6, HBA1, RUVBL1, HNRNPH2, JUP, UGDH, AGPAT5, NCBP3, RPS19, RPL38, SUGT1, FAM111A, ATAD3A, ATXN2L, NOP56, SLC25A11, HCFC1, PPA1, LSG1, SRSF5, FAM120B, POP1, RPL31, TPM3, PKP2, AFG2A, RPS11, SFXN1, CHLSN, RBM19, HNRNPH1, YWHAZ, EPB41L5, SF1, MYO1C, SPOUT1, RRP15, RPL6, RPS25, ZC3H11A, HSPA5, SNRPA1, MRPL57, UBTF, LRRC47, RPL23, DHX33, SUPT16H, DDX21, PHF6, SF3B2, RPL23A, RACGAP1, SERPINB12, MRPS10, CCDC59, MPRIP, ZNF512, ZBTB11, CTNNB1, MRPL47, LMNA, VCP, MRPL19, RRP12, ZC3HAV1, RPS18, CENPF, SRPK2, BCLAF1, MCMBP, STAU1, SMU1, SKIC8, RTF1, FARSB, MYO6, MAGEB2, HNRNPK, DBR1, GTPBP4, CBX6, ZFR, ILF2, THOC7, TRMT1L, NOM1, EZR, TWNK, CIRBP, SAP30BP, NPM3, NUCLEOLIN, CTNND1, RIOK2, RPL36, MRPL4, VDAC2, BBX, SHMT2, NIFK, DCD, PTBP1, MKI67, P4HB, PELP1, MRPS18B, RAD52, PNN, TCF25, PCBP2, MND1, NSUN5, HSPA8, IFRD2, PPIA, PTCD3, SURF2, C3, SLTM, EIF3A, PPP2R2A, ATP5F1B, DAP3, FYTTD1, ARIH1, CHMP2A, EIF4A1, DRG1, PSMC2, MRPS34, ACTB, RBM25, ATP5F1C, IK, ACACB, CCT3, NQO1, PHB1, ZNF574, MRPL13, MTAP, RPL18, HSP90B1, PUSL1, DNAJC21, EXOSC9, FTSJ1, GNL2, RPS15, EIF2AK2, HP1BP3, SEMG1, CCT7, MRPS15, H4C1, TUBB6, SRSF6, LUZP1, ZBTB48, HNRNPUL2, ZCCHC8, PHB2, SRSF1, RPL7, TSLIG3B, NPW, SLC25A10, KRT2, MGAM, FARSA, RPL22L1, RNMT, RMI2, MRPL18, PSMA6, MAP7, MARK2, SRSF7, RPS13, MAPRE1, FAM168B, MACROH2A1, SNW1, DBN1, MRPS17, NPM1, SSB, STRAP, KIFC1, PCLO, NONO, MRPL37, LSM14A, GPI, L3MBTL3, RIOX1, ERH, HNRNPA2B1, IPO5, RPL9, ELOB, FAU, DDX10, EXOSC10, WDR74, NOP58, RPN1, PDCD6IP, TRA2B, LIG3, RUVBL2, RPL11, WTAP, TERF1, MTREX, RBM14, DHX40, ENO1, RPL7L1, ZNF845, TRIM56, RBM12B, ACTBL2, PHGDH, DDX55, EXOSC1, EEF2, THAP12, MRPS35, NOP2, SQSTM1, TPI1, CPT1A, EIF2S1, ELP3, LENG8, PEBP1, TRIM41, PPP1CB, RRP36, RPL17, BAG2, MAGOHB, MRPS16, RPS29, BRD2, THOC1, PHLDA2, FMR1, PPIL4, ACP1, EWSR1, MT-CO2, DDX54, DCAF7, IMP3, DDX1, SAFB, TSPYL2, MRPS24, PARP2, TMA16, THOC6, LBR, AHNAK, DPM1, RMI1, CTCF, GAR1, ZC2HC1A, EMD, MRPL24, FXR1, ANXA1, GANAB, SFPQ, CWC22, EEF1D, MAP3K20, RALY, TOMM20, C11orf98, ZC3H15, DHX37, SERBP1, MCM4, SUGP2, RPL3, RFC1, UTP23, RPL35A, CHD1L, RSL1D1, LYAR, IMP4, SPECC1L, PDLIM7, UTP3, RAB5C, HSPA9, MRPL17, EIF3D, RFC2, MRPL45, NSA2, ZNF768, TCOF1, PWP1, PDHA1, RPF1, GRWD1, PPP1CC, ZCCHC9, MYH14, NOP16, NOC2L, PATZ1, EIF3L, PSMD11, TERF2, MUS81, UTP4, PPP1R12A, AKAP8L, RPS17, GNL3L, MRPS22, NAP1L1, SPATS2L, RBM15, ZBTB7A, MYO1D, PAF1, SQOR, SF3B4, MAK16, NOP53, RPL29, RPS9, MPLKIP, CSNK2B, RECQL4, PPIB, EIF3F, UQCRC2, SRRT, SSBP1, MRPL2, HNRNPU, RPSA, RPS3A, TENT4B, TOP3A, SNRPE, RPS23, DDX18, KPNA3, MRPS25, MRPS23, RPS4X, ISYNA1, MPHOSPH6, CLTC, PWP2, RPL15, GZF1, STAU2, SYNCRIP, SRSF3, NHP2, LRRC59, NGDN, HNRNPAB, ESF1, MCM7, RPS7, KLF4, LAS1L, MRPL16, TEX10, EXOSC3, GDI2, PAICS, CDC73, FUS, DNAH8, HSPE1, RBM8A, AFG2B, SAMD1, HNRNPM, ATP5MF, CDC5L, MCM5, SARS2, YBX3, PARK7, RPL32, RFC5, TSPYL1, TRIM28, GOT2, NOC3L, PDIA6, C18orf21, TPM4, YWHAQ, TRA2A, RTCB, ZNF579, IQGAP1, TBL3, DKC1, MEFV, THRAP3, CSNK2A2, POP4, ARMCX3, XRCC1, MRPS26, POLDIP3, RFC4, SENP3, MISP, BCCIP, CCDC85C, ZNF207, DUSP11, ATAD3B, ZNF316, PDCD7, BAG4, OASL, GTF3C4, MYH9, FXR2, RPL12, SLC16A3, WDR12, METAP2, PRRC2A, MYH10, HNRNPLL, UBA1, STRBP, ZNF346, DIMT1, GRIK1, PSMD14, TMOD3, RBM34, PRDX3, HBS1L, HSPH1, TXN, KRR1, RNPS1, ASPH, SEMG2, PRR3, GSN, CBFB, TERF2IP, CPOX, RPS16, XRCC5, ADARB1, GPATCH4, MYL6, RRS1, TMPO, MRPS33, MTUS1, GNL3, ZGPAT, MRPL15, RBM3, NUSAP1, SRPK1, SNRPD3, RMP64, FBXW11, CCT8, STIP1, WDR43, RPF2, RBMXL1, XRCC6, SRSF10, PCNA, SRP68, RFC3, CTR9, RPLP1, RPL30, HDGFL2, LSM14B, TOR4A, ZNF622, TUT7, FLII, RBBP7, PPHLN1, RPL22, PRDM15, NEURL4, HNRNPF, BOP1, TASOR, RRP1, PABPC1, ZCCHC7, RRP9, ZNF184, RPL18A, GTPBP6, SDAD1, KRI1, FEN1, HERC5, ZFP91, GADD45GIP1, PRSS3, EXOSC2, CDC37, PSMB6, GTF3C5, BMS1, RCN2, PPP2R1A, XRN2, HNRNPA3, BRIX1, RPS27L, ZNF48, RPL10, ZNF16, EXOSC5, VARS1, REXO4, DNAJA2, KPNA2, SRRM2, YWHAH, DSC1, RRP1B, PKP3, FBLL1, WDR46, NOB1, CAVIN1, ERAL1, TUBB4B, RPS12, CFL1, MRPL10, NKRF, MRPL32, KRT1, ELAVL1, SRP72, TRIM26, TCP1, DDX50, YWHAG, KPNA1, LDHB, KDM1A, EXOSC7, MRPL44, LIMA1, SMARCA5, MRPL23, PCBP1, AATF, PRKRA, TDRD3, MRPS12, PDP1, GSR, WDR89, SF3A1, RPS5, CHTOP, NOA1, SDCBP, DSTN, SLC25A3, CINP, GAPDH, PSMD5, CAPRIN1, GTF3C3, MOV10, LARP4, NSUN4, HNRNPA0, RPL19, DDX52, RPS20, ALDOA, MRPS21, DCAF13, DDX49, MRPS30, EIF6, BUD23, PFN1, DDX24, GTF3C2, DNAJA1, CLPX, RPL13A, SLC25A5, PNKP, MRPL39, DDX28, BYSL, RPLP2, RBM28, MRPS27, SF3B3, LTV1, AHCY, TARS2, EXOSC4, CBX4, MRPL41, GLI4, ABCF2, RPL21, DHX15, TRMT112, DDX31, TUFM, KPNA6, KIF2A, CKB, G3BP2, CMAS, RSL24D1, CALML5, RPL14, UTP14A, MYO1B, ZC3H18, MTPAP, IMMT, RPL13, SPTY2D1, RB1CC1, NOLC1, TBL2, WDR5, NUP93, S100A10, RPP40, MRPL3, MRPL14, UTP6, HSP90AB1, METAP1, FRG1, YBX1, EEF1G, SGPL1, ZNF593, HLTF, DRAP1, RPS15A, DNTTIP2, CLK3, EIF4B, MRPS28, EFTUD2, MATR3, PES1, ATP5PO, UACA, APOBEC3F, MAP7D1, ARPC4, NUFIP2, LEO1, CCT5, YTHDC2, BLM, UTP15, SKP1, RPL7A, BUB3, CAPZB, MRPS6, KAT2B, MRPL50, GFPT1, RBM39, PARP1, RAMAC, CPNE4, ZC3H14, IGF2BP3, OTUD4, PRPF19, TRMT10C, ABT1, MRPL27, THOC2, RPL8, SAP18, TUBB, SRSF9, ILF3, HNRNPUL1, WDR3, ATP5F1A, OTOA, SMARCE1, PDIA4, DDX47, RPS8, CDSN, PCMT1, C1orf35, CHMP4B, PPAN, TOP3B, HDAC1, FIP1L1, EXOSC8, AHSA1, MRPS11, RPS6, PRDX1, MRPL38, PELO, PTMA, RNF10, RPL27, ZCCHC10, MYBBP1A, RPS19BP1, NOL6, HNRNPH3, MRPL21, RPL34, MRPS18A, CENPB, TUBB3, SMARCD2, DDX56, PRDX2, PSMC1, HNRNPR, LLPH, TAF15, RPS2, RTRAF
Column: mmc7.xlsx-2_THRAP3-S248-Gene_names
Caption: Supplemental Table S7

Genes (963): EMD, LARP4, RFC1, API5, RSBN1, WDR46, UPF3B, NOP56, MRPS7, TRIM27, XRCC5, C1orf35, RMP64, PRDX2, NDUFA10, CSNK2A2, RPL11, VCP, DNAJA3, WDR18, MYL6B, XRN2, NOA1, KPNA6, LRPPRC, AFG2A, TMOD2, NHP2, NOSIP, KDM1A, MRPL4, CSNK1A1, STRAP, RPL9, CTNNB1, SPTBN1, GFPT1, FTSJ3, LARP7, MAGEB2, LEO1, SLC16A3, CSTA, EIF4A3, AHCY, NOP16, MPHOSPH6, RPL28, PABPN1, SLIRP, PAWR, PAICS, RNPS1, RTRAF, CENPB, MKI67, ZC3HAV1, MYH9, TEX10, BAG2, LDHB, GNL1, EEF1G, NAP1L1, RPL8, BBX, UTP3, EIF2S2, SLC2A1, ACSL3, TERF2, LIMA1, RPL31, DHX30, LSG1, CCDC59, ZGPAT, MARK2, TCP1, KRT1, THOC2, RPS2, ILF3, LAD1, MAP7, PTCD3, ABT1, RBBP4, PDIA4, RRP1, PPP2R1A, PBRM1, CAVIN1, EFHD2, PPP2R2A, MRPL15, HNRNPM, DDX24, RPS21, PUSL1, RPL23A, MRPS2, RRP8, ESF1, EBNA1BP2, SPOUT1, PKP2, KRI1, RPUSD4, RPL18, DNAJC21, CLTC, FEN1, RBM19, SFN, SMARCE1, ZNF184, PFN1, FMR1, ZNF16, LSM14A, CHD1L, TWF1, TKT, SMTN, RPF2, TSPYL1, EIF3A, C8orf33, ACIN1, STAU2, TAF15, AKAP8L, NEMF, RPS12, MPRIP, TOP1, ELOB, DNMT1, BUD23, ZNF185, SUPT16H, DUSP11, RPS15A, MRPL41, RPA3, PSMD2, XRCC6, RPL7, ZBTB48, SNU13, NOL9, SRSF7, SPECC1L, SQOR, DNAJA1, RFC2, HNRNPUL1, CSDE1, POP1, NOL11, PPP1R12B, SLBP, MRPS14, CLIC1, WDR5, NUFIP2, RPL21, GYS1, LYAR, CCT8, WDR6, FRG1, PHB1, CCT2, HNRNPR, GNL3L, RPS17, ATP5MG, RCN2, MTHFD1, EXOSC2, USP7, RPL37A, RBM34, ZBTB10, CPSF1, DHX15, EXOSC5, MTPAP, LLPH, MYO5C, RNF220, CORO1B, RRP12, FARSA, RPL10, DHX37, EXOSC6, MRPS26, LRRC47, PWP2, RRP15, TPM4, CORO1C, RPS23, ARHGEF39, RPS6, CINP, ZC3H18, TMPO, CBX6, TMOD1, IMP3, RPL27A, MRPL44, VAPA, GTF3C3, THOC1, YWHAQ, LUZP1, RFC5, CSNK2B, RBM14, PGAM5, GPATCH4, MYL9, RPS9, DNAJA2, UGDH, PHLDB2, HSPE1, RRP1B, SRPK2, KPNA4, FUS, SLC25A11, CBX3, KPNA3, TXN, UTP18, RALY, KRT18, ATP5PO, TUBB, PARS2, VARS1, RPS3, FXR1, SF3B3, ANKZF1, PHB2, SFPQ, DDX17, PRDM15, TBL2, HSP90AA1, SNW1, MYH14, MRPS15, ABLIM1, RRM1, MRPS30, TPRN, HSPA5, SIRT7, DNAJC9, PSMC1, PDLIM7, DDX41, DCD, AP2B1, ZNF326, PCBP1, TIMM50, MRPL18, MRPL58, RBM7, RPL14, MRPL20, DDX10, RRS1, ALDH18A1, NUCLEOLIN, SMNDC1, CCT4, ARMCX3, PPHLN1, FBXL6, RPS8, MPHOSPH10, TARBP2, PELO, ZNF281, IMP4, KLF5, MRPL23, MRPS33, EGFL7, MAP3K20, RPL29, HSD17B10, TSR1, UBTF, ZBTB7A, MATR3, PES1, G3BP2, THRAP3, RIOK2, SETDB2, NOP2, RFC3, POLRMT, ELP3, SURF2, CTTN, ZNF771, PDCD11, PPP1CB, HNRNPL, RPL32, LRRC59, MRPL27, SYNCRIP, RPS19, ACAT1, HJURP, AP3B1, RPL22, TUBB6, MRPS18A, DHX57, PABPC1, MYBBP1A, MRPL24, SURF6, MRPL19, SERBP1, SLTM, DDX52, CWC22, ZNF574, FLNB, KPNB1, S100A10, C18orf21, LDHA, DHX9, PATZ1, CCDC9, CDK9, DDB1, PPIA, RPL7A, MCMBP, JUP, HNRNPUL2, ZNF48, PRPF31, MRPL28, LMNA, TENT4B, ZCCHC8, GAS2L3, TECR, DARS1, RPS25, SUGP2, TUBA1C, CDK11B, ZBTB11, ACP1, EIF2S1, SSBP1, YTHDC2, DDX50, ERH, ENO1, HNRNPA0, TPM3, RPS4X, EXOSC3, MRPS23, MAT2A, FYTTD1, RIOX1, HNRNPH3, LLGL2, AHDC1, SART3, HNRNPDL, RPS7, YBX1, SDAD1, MRPS17, ZNF207, PPP1R12A, RBMX, MRPS24, TRIM56, NDUFB4, SNRPA1, RPL24, RCL1, TRMT1L, BAG4, KIF2A, VRK3, MRPL43, DDX49, SNRPD2, MRPL49, RPA2, SEC61B, RPS11, SRSF3, OSBPL8, ZNF668, RPL7L1, CDC20, MOV10, WDR55, RPP30, PTRH1, MCM3, MRPS28, SF3A1, FAM111A, RCC2, MRPS16, DDX54, MRPS34, LIMCH1, NOM1, ISG20L2, CHLSN, ZNF622, BCLAF1, SPATS2, SMARCA5, H4C1, PFKP, TUFM, MAPRE1, RSL1D1, RPL12, SACK1H, MRPL13, WDR36, GLYR1, HSPA8, HNRNPD, PKM, U2AF1, KIF22, HCFC1, STRBP, PDHB, NPW, PKP3, YWHAE, NKRF, IQGAP1, RPA1, RPL34, ILF2, SNRPD3, PARP1, DDX27, SKP1, RPL13A, GRWD1, MRPS21, HNRNPK, PRKRA, THAP12, EPB41L5, ADARB1, METAP1, TRMT112, POLR2B, SRSF1, TRIP6, RPS18, MRPL3, MYL6, IMPDH2, ZC2HC1A, MRPS35, OTUD4, XPC, LENG8, GTPBP4, DBN1, ITPR3, PPAN, PDIA3, CDC37, NOL10, DKC1, U2AF2, SLC25A3, RPL6, RPS20, HSPA9, SPECC1, DDX31, CCT7, DDX47, LRCH3, SENP3, SAMD1, CCDC137, DDX21, MRPL50, MEPCE, YWHAB, GIPC1, ABCF2, SRSF5, FBL, MCM7, PLK1, ACTN1, LIG3, ARPC2, CAPZB, RPL19, THOC6, TSLIG3B, SRP9, ZNF148, UTP6, CAPRIN1, SRP72, WDR11, MPG, CDC73, RPL10A, WDR3, ATAD3B, DIS3, SPTY2D1, MAK16, ZC3H11A, SKI, STAU1, DDX55, RUVBL1, HBS1L, AIRIM, RPL4, PHLDA2, MT-CO2, TOR4A, WDR74, DDX51, OASL, RPS3A, MRPS6, IGF2BP3, RPL15, TDRD3, FARSB, YWHAH, LEMD2, RPL5, BOP1, GNL2, NOP53, UTP25, IWS1, HSPH1, DRG1, LMNB1, PCMT1, PPP1CA, RPL17, RPS28, ADD1, MRPS10, TIGD2, KIFC1, NOL6, GPI, KPNA2, CBX4, MYO5B, RSL24D1, CFL1, NSUN4, L3MBTL3, PRDX1, MSANTD4, GZF1, PARP2, DSTN, EXOSC1, ADAR, ZNF346, HNRNPA3, MYO6, PRMT1, OGT, TBL3, MRPL11, PTBP1, RECQL4, MRPL37, SRP14, MRPS12, TMOD3, PELP1, TRIM26, GAR1, PPIL4, ARIH1, NSA2, ERI1, NOC3L, MRPL45, TPI1, HNRNPU, GTPBP1, METAP2, KEAP1, RAI14, DDX18, DDX28, SF3B1, CIRBP, EFTUD2, RPL13, SSRP1, GTF3C4, UACA, PPP1R9B, ZNF629, BRIX1, EIF2AK2, TUBB3, GADD45GIP1, MRPL9, EEF2, RACK1, MYO18A, NCBP1, CNP, RPL23, ATAD3A, BUD13, SSH1, ARPC1B, TMA16, DNTTIP2, ITPRID2, RPN1, MVP, REXO4, RPL3, YWHAZ, ABCF1, PAK1IP1, RBM15, ZFR, FAM120A, SRPRB, KHDRBS1, KRR1, THOC7, BEND7, BTRC, HLTF, CLPX, MRPL38, TSLIG2, TOMM20, SF1, MRPS9, RIOX2, CDC5L, PALM2AKAP2, BUB3, SAP130, AP3M1, TRMT10C, SAP18, BLM, ZCCHC4, AATF, COPA, DIMT1, MTREX, SRP68, DDX6, RUNX1, UHRF1, NFX1, TRA2B, KRT9, FSCN1, MRPL2, RPS15, YTHDC1, RBM8A, RPS24, DDX1, SRSF6, BMS1, MRPS25, ZCCHC9, RBM39, HSPB1, RPS19BP1, GSN, SRSF10, CLK3, MCM5, HSPD1, NXF1, ERAL1, RNMT, HNRNPF, PAF1, EIF3E, PSMD11, ACTN4, TRAP1, PDLIM5, DPM1, MYO1D, NAT10, HNRNPAB, PRPF3, RPL27, BRD2, EIF4B, TCF25, USP10, TUBB4A, ISYNA1, RPL36, ABCE1, LMO7, MRPS22, YY1, RPL35A, GPATCH2, CAPZA2, TUT7, PNN, UTP4, ALKBH5, SRPK1, NOP58, ZKSCAN1, EIF4A1, MACROH2A1, CAPZA1, EWSR1, MRPS11, ATXN2L, KPNA1, RUVBL2, HSP90AB1, LARP4B, ZC3H8, MRPS18B, MRPL57, RPL36A, AFG2B, DSG1, NSUN2, CHD2, MYO1C, GAPDH, EXOSC7, YWHAG, PLEC, SKIC8, MRPL22, PCNA, CPOX, P4HB, NOLC1, PRPF19, EXOSC10, NFXL1, BANF1, RPLP1, RAMAC, ZNF768, FBXW11, ZFP91, APOBEC3F, PHF6, RPF1, RPS27, CALD1, EIF3D, WDR12, SPATS2L, MRPL16, TWNK, RTF1, GTF2I, LTV1, MISP, ARPC3, ZC3H14, MRPS31, VDAC2, CTNND1, AKAP8, RNPC3, PWP1, GTF3C2, TRIOBP, DCAF7, TRIM28, ATP5F1A, MRPL21, TCOF1, MRPL39, RPSA, MRPS27, SIN3A, SRSF9, CTR9, PARK7, ARPC4, LBR, SLC25A10, THOC5, TSLIG3A, RPS14, HNRNPH2, NSUN5, ELAVL1, MRPL47, SVIL, NCBP3, AP3S1, GTF3C5, SAP30BP, CAMK2D, LUC7L3, ALDOA, ATP5MK, MCM6, ZNF264, SARS2, FXR2, TOE1, UTP15, PPP1R18, EXOSC8, DDX56, BYSL, NOB1, PHF10, GNL3, SLC25A1, RPLP2, PUM3, EIF6, RPL38, SMU1, RPP40, NACA, RTCB, ACTR2, FIP1L1, NPM1, EHD4, IK, DSG2, HNRNPLL, WTAP, PHGDH, DDX5, ACTR3, EXOSC9, TRIP4, ARPC5L, POLDIP3, HSP90B1, ATP5F1C, FLII, SRRT, SART1, CGN, MYH10, MYO1B, TPM1, LAS1L, TOP3B, PINX1, CRACD, NIFK, ANXA1, TRA2A, MRPS5, RPL30, NPM3, HERC5, ZBTB24, RAN, RPL18A, ALYREF, PDP1, CEP55, TOMM22, TRIM41, EPB41L4B, UTP14A, ELOA, LRRFIP2, PHF8, RNF10, SLC25A6, SRRM2, DCAF13, NUSAP1, XAB2, HNRNPA2B1, RBM25, DAP3, PDIA6, SDCBP, MAP7D1, HNRNPH1, TFB1M, RRP7A, EXOSC4, LUC7L2, RBM28, RFC4, AIFM1, KLF4, RPL35, RPL22L1, OTUB1, NGDN, ATP5F1B, CCT3, NONO, UNC45A, SGPL1, MRPL14, POLR1G, LSM14B, RPS16, TCF7L2, NLE1, PPP1CC, RPS13, HDGFL2, GSR, RPS5, KIF23, NARS1
Column: mmc7.xlsx-3_THRAP3-S253-Gene_names
Caption: Supplemental Table S7

Genes (37): PARP2, RBM3, XRCC5, TAF15, H2BC13, SSBP1, MACROH2A1, LIG3, RPA1, NUFIP2, VDAC2, RBM15, TOP3A, RBMX, BTRC, H4C1, ATXN2L, POLDIP3, H2AC14, ZBTB7A, SLTM, CHTOP, SKP1, FBXW11, SAFB, HSPA5, XRCC6, EWSR1, TWNK, MAP3K20, SAMD1, KRT1, CHMP4B, PPHLN1, SF1, RPA3, H3C15
Column: mmc7.xlsx-4_Fig_7D-Gene_names
Caption: Supplemental Table S7

Genes (42): U2AF2, MRPL3, IQGAP1, SLTM, TUBA1C, MYH9, UTP15, CHD2, MYO5B, MYH14, PDCD11, SVIL, ACTC1, SENP3, MYH10, MYO5C, MYO18A, S100A10, KIF22, SLBP, SF3A1, GPATCH2, FARSB, RPN1, DSG2, MRPL11, THOC5, PLEC, RSL24D1, CHD1L, GPI, CLTC, KRT9, FLNB, LBR, MRPL20, CSTA, ITPR3, ZNF184, NOC3L, ITPRID2, KRT1
Column: mmc7.xlsx-5_Fig_S6E-Gene_names
Caption: Supplemental Table S7

Paper: PMC10196724 (part 1 of 4)
